Paper: PMC7806527
Gene lists read by software from the paper's tables and supplementary files (Rummagene). Names were converted to human gene symbols, whatever the organism studied; row order is not kept.

Column: fgene-11-580484.nxml--Gene
Caption: who harbor 20 homozygous variants that met our inclusion criteria and spanned 18 genes (**Table 1**)  List of the identified homozygous variants in 18 genesADAMTS18ARNT2ASTN1C3DMBX1DUTGABRB3GM2AKIF12LOXL3NUP160PTRHD1RAP1GDS1RHOBTB2SIGMAR1SPASTTENM3WASHC5
Genes (18): ADAMTS18 ARNT2 ASTN1 C3 DMBX1 DUT GABRB3 GM2A KIF12 LOXL3 NUP160 PTRHD1 RAP1GDS1 RHOBTB2 SIGMAR1 SPAST TENM3 WASHC5
